Paper: PMC12582722
Source: Rummagene, which extracts columns of genes from supplementary tables. Genes are given as human symbols even where the study used another organism, and not in the table's order.

Column: medi-104-e45301.nxml-Table_1-Exposure
Genes (36): ATP5MJ, ATPAF2, BAX, BIK, C6orf136, CASP9, CAT, CHCHD2, CMPK2, COX20, GLS2, HEBP1, HIBCH, METTL4, MFN2, MGST3, MPV17L2, MSRA, MTERF2, NDUFS1, NIPSNAP3A, PAICS, PDK4, PDSS1, PGS1, PISD, POLDIP2, PPTC7, SDHC, SLC25A29, SPATA20, SUOX, TOP3A, TST, VARS2, VWA8

Column: medi-104-e45301-s001.pdf-1-MTIF2
Genes (102): ABCB8, ACADL, ACAT1, ADHFE1, ALAS1, ATP5F1C, ATPAF2, BCKDK, C1QBP, CLPP, CLPX, CMC2, COA6, COQ10A, COX17, COX4I1, COX5B, COX6B1, COX6C, DAP3, ECH1, FDX1, GATB, GATD3, GFM2, GHITM, GUF1, HADH, HIBCH, HSDL2, HSPA9, IBA57, IDH3G, ISCU, LIAS, LYRM4, MALSU1, MCAT, MECR, MFN1, MICOS10, MRM1, MRPL1, MRPL11, MRPL13, MRPL16, MRPL17, MRPL33, MRPL4, MRPL40, MRPL44, MRPL55, MRPS14, MRPS17, MRPS18A, MRPS2, MRPS28, MTCH2, MTO1, MTX2, NDUFA5, NDUFA6, NDUFA9, NDUFAF4, NDUFAF5, NDUFB5, NDUFB6, NDUFB9, NDUFS4, NDUFS6, NFS1, OGDHL, OXCT1, PDK2, PHB1, PHB2, PITRM1, POLRMT, PPTC7, PRDX3, RTN4IP1, SDHAF1, SDHAF2, SDHC, SLC25A1, SLC25A11, SLC25A20, SLC25A35, SLC25A42, SOD2, SUCLG2, SURF1, TACO1, TIMM13, TIMM44, TIMM50, TIMM8B, TOMM7, TXN2, UQCC1, VDAC1, VDAC2

Column: medi-104-e45301-s001.pdf-2-BCS1L
Genes (102): ABCB7, ACAA2, ACAD8, ACADSB, ACADVL, ACSF3, AFG1L, AK3, ALDH2, ALDH4A1, ALDH6A1, ALDH9A1, ATP5IF1, ATP5PB, BDH1, CBR4, CHCHD10, CHCHD3, CLPB, CMC1, COQ10B, COQ4, COQ8A, COX7A1, COX7A2, COX7C, CRAT, CYCS, DNAJA3, ECHDC2, ERAL1, ETFB, ETHE1, FARS2, FDXR, FXN, GATC, GCDH, HAGH, HCCS, HIBADH, HSPD1, IDH2, IVD, L2HGDH, LYRM7, MARS2, MCCC1, ME3, MIPEP, MRPL15, MRPL19, MRPL20, MRPL21, MRPL22, MRPL24, MRPL28, MRPL3, MRPL30, MRPL36, MRPL47, MRPL49, MRPL9, MRPS12, MRPS18C, MRPS21, MRPS34, MRPS7, MRPS9, MTG1, MTX1, NDUFA2, NDUFA7, NDUFAF1, NDUFB10, NDUFB2, NDUFS5, NFU1, PCCA, PCCB, PDK1, PDK3, POLDIP2, PPA2, PPIF, PRODH, SLC25A10, SLC25A12, SLC25A13, SLC25A19, SLC25A30, SLC25A5, SMDT1, TIMM17A, TIMM22, TMEM126A, TOMM22, TOMM40L, TRAP1, TSFM, WARS2, YARS2

Column: medi-104-e45301-s001.pdf-2-COX14
Genes (102): ACAD10, ACSM1, ACSM5, ADCK5, AK4, ALKBH7, ATAD1, ATAD3A, ATP5MC3, ATP5MG, ATP5PD, BPHL, C6orf136, CCDC90B, CHCHD4, CISD1, CLYBL, COA5, COQ2, COX6A2, DARS2, DECR1, DHTKD1, DNAJC11, DNLZ, ECI2, ETFRF1, FAHD2A, FDX2, GCAT, GLDC, GLS, GPD2, HINT2, HSCB, HSD17B8, LACTB, LIPT2, MCCC2, MCEE, ME2, MFN2, MIX23, MLYCD, MMUT, MOCS1, MPC1L, MRPL23, MRPL27, MRPL32, MRPL37, MRPL41, MRPL51, MRPS10, MRPS16, MRPS26, MRPS5, MRPS6, MSRB2, MT-ATP6, MT-CO2, MTARC2, MTERF2, MTG2, MTHFD1L, NDUFA10, NDUFA12, NDUFA8, NDUFAB1, NDUFB11, NDUFC2, NDUFV3, NIT2, OXNAD1, PC, PNPLA8, PRODH2, PTGES2, PYURF, RMND1, SCO1, SLC25A15, SLC25A25, SLC25A26, SLC25A51, SLC30A9, SLIRP, SPG7, SPRYD4, SQOR, SSBP1, STOML2, TAMM41, THEM4, TIMM17B, TIMM21, TIMM23, TOMM40, TUFM, TXNRD2, UQCRB, VWA8

Column: medi-104-e45301-s001.pdf-3-PDSS2
Genes (102): ABCB10, ACAD9, ACOT13, ACSM3, AK2, AKAP1, ALDH1B1, C8orf82, CARS2, CHCHD1, CHDH, CKMT2, COX10, COX16, COX8A, COXFA4, CPT1A, DHRS4, EARS2, ECHDC1, ECI1, EHHADH, FMC1, GATM, GLRX2, GLRX5, GRHPR, GSTK1, HARS2, HSD17B10, HSD17B4, HSPE1, IDE, MCUR1, MICOS13, MIMS1, MPC1, MPV17, MRM3, MRPL18, MRPL35, MRPL38, MRPL54, MRPL57, MRPL58, MRPS11, MRPS25, MRPS30, MTCH1, MTFMT, NAGS, NARS2, NAXE, NDUFA13, NDUFA3, NDUFAF6, NDUFAF7, NDUFB3, NDUFB7, NDUFC1, NDUFS3, NIPSNAP2, NOA1, PDP1, PDSS1, PRELID2, PRELID3B, PTCD2, PTCD3, PTGR3, PTRH1, REXO2, RIDA, RPUSD3, SARDH, SARS2, SCO2, SDHAF3, SELENOO, SFXN1, SLC25A16, SLC25A18, SLC25A21, SLC25A22, SLC25A24, SLC25A29, SLC25A31, SLC25A39, SLC25A45, SPR, SUOX, TIMM10B, TIMM8A, TMEM11, TMEM14C, TMEM70, TRIAP1, TRNT1, UCP1, VARS2, VDAC3, XPNPEP3

Column: medi-104-e45301-s001.pdf-3-OAT
Genes (102): AADAT, ABCD3, ACAA1, ACOT2, ACSF2, ALAS2, ALDH18A1, ALDH1L2, ALDH7A1, AMT, ATP5MJ, ATPAF1, AURKAIP1, BCAT2, BLOC1S1, BOLA1, CA5B, CHCHD7, CISD3, COA3, COA8, COASY, COX18, COX19, COX4I2, COX6B2, COX7B, CPOX, CPS1, CROT, DNAJC15, ENDOG, FASTKD4, FHIT, FUNDC2, GADD45GIP1, GFER, GLOD4, GLUD1, GRPEL2, GSR, GSTZ1, GTPBP3, HAO2, HDHD5, HIGD1A, HMGCL, IMMP1L, IMMP2L, KYAT3, LACTB2, LAP3, LDHD, LYPLA1, LYRM2, MAIP1, MMAB, MPV17L, MRPL14, MRPL39, MRPL45, MRPL50, MRPS22, MRPS24, MRPS33, MTHFD2, MTHFD2L, MTRES1, MTRF1L, MTRFR, NDUFA11, NDUFAF8, NLN, NNT, NUBPL, OXA1L, OXLD1, OXSM, PDF, PDHA2, PDPR, POLG, PPOX, PRDX5, RARS2, RDH13, RDH14, RHOT2, RMDN1, ROMO1, SHMT2, SIRT3, SLC25A44, SLC25A46, TARS2, TEFM, TFAM, TMEM65, TRMT2B, TRMU, UQCC4, YME1L1

Column: medi-104-e45301-s001.pdf-4-ATP23
Genes (102): AARS2, AASS, ABAT, ABCB6, ABCD2, ACACA, ACAD11, ACLY, AGXT2, AKR1B10, ALDH1L1, ALDH5A1, APOO, ATP5MF, C5orf63, CHCHD2, CHCHD5, CKMT1A, COX8C, CPT1B, CRLS1, CYP27A1, D2HGDH, DCAKD, DELE1, DGLUCY, DHRS1, DIABLO, DMGDH, ELAC2, EXOG, FAHD1, FAM162A, FASTKD1, FIS1, FLAD1, GCSH, GLS2, GLYCTK, GPT2, GPX1, GUK1, HADHB, HEMK1, HMGCS2, HOGA1, HTRA2, KMO, LETM2, LIPT1, MACROD1, MCU, METTL5, MPST, MPV17L2, MRPS31, MSRA, MT-CO1, MT-CYB, MT-ND2, MT-ND4, MT-ND5, MTFR1L, NADK2, NDUFA1, NDUFB4, NGRN, NIT1, NMNAT3, NUDT13, NUDT8, OMA1, OPA3, PCK2, PHYH, PISD, PRELID1, PRELID3A, PTCD1, PXMP2, SDR39U1, SFXN3, SFXN5, SIRT5, SLC25A14, SLC25A23, SLC25A27, SLC25A32, SLC25A36, SLC25A38, SLC25A40, STOM, TCAIM, TIMCC, TOMM5, TOMM6, TOMM70, TRIT1, TST, TTC19, UCP3, UQCR11

Column: medi-104-e45301-s001.pdf-4-NDUFAF2
Genes (102): ABHD10, ACACB, ACCS, ACOT9, ACSL1, ACSL6, ACSM2A, ACSS1, ACSS3, ADCK1, AHCYL1, AIFM3, AKR7A2, ALDH3A2, ARG2, BAX, CAT, CBR3, CCDC51, CHPT1, COA4, COX20, CYB5B, DGUOK, DHRS7B, DNAJC28, DNAJC30, DNAJC4, DNM1L, DUT, ECSIT, FPGS, FUNDC1, GARS1, GOT2, GRSF1, HEBP1, HINT3, HSDL1, HTATIP2, LYPLAL1, LYRM9, MAVS, METAP1D, METTL17, MGST1, MICU2, MIMS2, MRPL42, MRPL52, MRPS18B, MRS2, MT-ATP8, MT-CO3, MT-ND3, MTARC1, MTERF4, MTFP1, MTHFS, MTPAP, MTRF1, NAXD, NIF3L1, NIPSNAP1, NIPSNAP3A, NME4, NRDC, NSUN4, NT5M, NUDT19, NUDT2, OSGEPL1, OXR1, PAM16, PARL, PARS2, PCBD2, PGAM5, PGS1, PNPO, PRDX6, PTPMT1, PTRH2, PUS1, PUSL1, PXMP4, QRSL1, RAB24, RBFA, RFK, RHOT1, SDSL, SLC25A33, SLC25A53, SPATA19, STARD7, SUGCT, TIMM29, TIMMDC1, TMEM126B, TMEM143, TMEM205

Column: medi-104-e45301-s001.pdf-5-DTYMK
Genes (101): ABCA9, ABCD1, ACOT7, ADCK2, AGMAT, AGPAT5, AMACR, ARF5, ARL2, ATP5MC1, BAK1, BCL2L13, BID, BOLA3, CHCHD6, CMC4, CMPK2, COQ8B, COX7A2L, DBI, DCXR, DMAC2, DNAJC19, EPHX2, FABP1, FASN, FASTKD2, FDPS, FTH1, FTMT, GDAP1, GLYAT, GTPBP10, HINT1, IDI1, ISOC2, KARS1, KGD4, LDHAL6B, LDHB, LYRM1, MCRIP2, MCUB, MFF, MICU1, MMADHC, MRM2, MTERF3, MTFR1, MTIF3, MUL1, NDUFAF3, NT5DC3, NUDT5, NUDT6, NUDT9, OCIAD2, OSBPL1A, OTC, PDP2, PET100, PEX11B, PIF1, PINK1, PLPBP, PNPT1, PYCR2, QDPR, RECQL4, RNASEH1, RSAD1, SCP2, SERHL2, SFXN2, SLC25A28, SLC25A34, SLC25A37, SLC25A41, SLC25A43, SLC25A47, SLC25A48, SOD1, STAR, SYNJ2BP, TFB1M, THNSL1, TK2, TMEM177, TMEM186, TOP1MT, TOP3A, TRMT1, TRMT10C, TSPO, TSTD1, TWNK, TXNRD1, UCP2, UNG, VPS13D, YBEY

Column: medi-104-e45301-s001.pdf-5-DHODH
Genes (101): ACOD1, ACOT11, ACP6, ACSM4, AGXT, AIFM2, ANGEL2, ANTKMT, ATAD3B, ATP5MC2, ATP5MK, BCO2, BNIP3, BNIP3L, C15orf61, CA5A, CDK5RAP1, COA1, COA7, COMTD1, COX7B2, COXFA4L3, CPT1C, CRYZ, CYB5R3, CYP11A1, CYP24A1, DDX28, DHRS2, DHX30, DMAC2L, FASTK, FASTKD5, FBXL4, FKBP8, FOXRED1, GLUD2, GPAM, GTPBP6, HPDL, IFI27, LIG3, MAOA, MAOB, MARCHF5, METTL15, METTL8, MGARP, MGST3, MICU3, MIEF1, MIGA2, MISO1, MMAA, MRPL48, MSRB3, MT-ND1, MT-ND4L, MTX3, MUTYH, NIPSNAP3B, NLRX1, NME3, NME6, NOCT, NT5DC2, NTHL1, OCIAD1, OGG1, PAICS, PANK2, PARK7, PDE12, PET117, PNKD, POLQ, PPM1K, PRDX2, PRDX4, PRKACA, PRXL2A, PYCR1, QTRT1, RMDN3, RPUSD4, SFXN4, SIRT4, SLC25A52, SLC25A6, SMIM20, SMIM8, SND1, TFB2M, TMLHE, TOMM20, TRMT5, TRUB2, UQCC2, UQCC3, USP30, YRDC

Column: medi-104-e45301-s001.pdf-6-HDHD3
Genes (102): ACSM2B, ADCY10, AGK, AGPAT4, AKAP10, ALKBH1, APEX1, ARMC10, ARMCX1, ARMCX2, ARMCX3, ARMCX6, ATP5MF-PTCD1, ATPSCKMT, BAD, BBC3, BCL2, BCL2A1, BCL2L1, BCL2L10, BCL2L11, BCL2L2, BIK, BOK, C2orf69, CASP3, CASP8, CASP9, CCDC127, CEP89, CKMT1B, COMT, CRY1, CSKMT, CYP11B1, CYP11B2, CYP27B1, DMAC1, DMPK, DNA2, DUS2, EFHD1, ETFBKMT, EXD2, FAM185A, FASTKD3, FKBP10, GOLPH3, GPAT2, GPX4, MCL1, METTL4, MGME1, MIEF2, MIGA1, MT-ND6, MTERF1, MTFR2, MYG1, MYO19, NBR1, NDUFB1, NEU4, NSUN2, NSUN3, OXCT2, PABPC5, PDE2A, PICK1, PLD6, PLGRKT, PLSCR3, PMAIP1, POLB, POLG2, PREPL, PRIMPOL, PRKN, PRORP, PRSS35, RAB5IF, RCC1L, RPIA, RTL10, SEPTIN4, SERAC1, SETD9, SLC8B1, SNAP29, SPATA20, SPHK2, SPHKAP, SPIRE1, SPTLC2, STX17, STYXL1, TDRKH, THEM5, THG1L, TOMM20L, TOMM34, TRMT61B

Column: medi-104-e45301-s001.pdf-22-PIF1
Genes (13): ABAT, ASPNAT, AURKAIP1, CASP9, DCAKD, FPGS, LAP3, MSRA, MTFMT, NDUFS8, PDHX, SPATA20, TIMCC
